Paper: PMC7142266
Gene lists read by software from the paper's tables and supplementary files (Rummagene). Names were converted to human gene symbols, whatever the organism studied; row order is not kept.

Column: fcell-08-00160.nxml--FA_gene
Caption: cancer susceptibility genes, while further evidence is needed to identify others such potential genes (**Table 1**)  Classification of FA genes that confer to breast cancer susceptibilityBRCA1BRCA2BRIP1PALB2RAD51CSLX4
Genes (9): RAD51C, FANCC, SLX4, PALB2, BRIP1, FANCD2, BRCA2, FANCM, BRCA1

Column: fcell-08-00160.nxml--Alias
Genes (6): SLX4, PALB2, BRCA1, BRIP1, BRCA2, RAD51C
